Paper: PMC4453745
Gene lists read by software from the paper's tables and supplementary files (Rummagene). Names were converted to human gene symbols, whatever the organism studied; row order is not kept.

Column: bjc2014594a.nxml--Protein
Caption: Cul5, Cul7, Cul9 have been shown to assemble with a diverse family of E3s (**Table 1**)  Organisation of Cullin-Ring ubiquitin Ligases (CRLs)CUL1CUL2CUL3CUL4CUL5CUL7PARC
Genes (5): CUL1, CUL7, CUL2, CUL5, CUL3
